Gene lists read by software from the paper's tables and supplementary files (Rummagene). Names were converted to human gene symbols, whatever the organism studied; row order is not kept.

Genes (10): IL6R, ITGB2, MTAP, EXOSC2, TMEM254, AMACR, EDEM3, SUPT20H, TAF1, SMC2
Column: v1.xml-Table_1-Unnamed_0

Paper: PMC4134377
